Paper: PMC10280094
Gene lists read by software from the paper's tables and supplementary files (Rummagene). Names were converted to human gene symbols, whatever the organism studied; row order is not kept.

Column: mmc1.pdf-0-Gene; mmc2.pdf-4-Gene
Caption: compared with 14 normal cells were again validated by the NextBio dataset (http://nextbio.com) (see **Table S1**)  Document S1. Figures S1 and S2 and Tables S1–S4
Genes (6): LIN28A MLH1 NANOG PMS2 POU5F1 SOX2
